Gene lists read by software from the paper's tables and supplementary files (Rummagene). Names were converted to human gene symbols, whatever the organism studied; row order is not kept.

Genes (18): ITLN1, CETP, POLR2D, CFD, IL33, NRG4, RETN, IL1B, NAMPT, MIF, CFB, ADIPOQ, FBN1, IL6, NUCB2, CXCL8, AGT, APLN
Column: fcell-09-786129.nxml--
Caption: that secretes around 600 different adipokines, the hormones that act on distant organs ( **Table 2**)  Mammalian AT secreted moleculesLEPC3FGF21VEGFANGFTNFαLPLPM20D1

Genes (7): NGF, C3, FGF21, PM20D1, VEGFA, LEP, LPL
Column: fcell-09-786129.nxml--1
Caption: that secretes around 600 different adipokines, the hormones that act on distant organs ( **Table 2**)  Mammalian AT secreted moleculesLEPC3FGF21VEGFANGFTNFαLPLPM20D1

Paper: PMC8724577
